Paper: PMC9662194
Gene lists read by software from the paper's tables and supplementary files (Rummagene). Names were converted to human gene symbols, whatever the organism studied; row order is not kept.

Column: KONI_A_2140534_SM8311.docx-0-CD-marker
Caption: Supplemental Material  Click here for additional data file
Genes (38): B3GAT1, BTLA, CD101, CD14, CD19, CD24, CD244, CD27, CD274, CD28, CD38, CD4, CD68, CD69, CD7, CD8A, CD9, CTLA4, ENTPD1, FUT4, HAVCR2, HNF1A, ICOS, ITGA1, ITGAE, KLRB1, LIF, MME, NCAM1, PDCD1, PTPRC, SDC1, SELL, SELPLG, THY1, TNFRSF18, TNFRSF4, TNFRSF9

Column: KONI_A_2140534_SM8311.docx-0-CD-marker_1
Caption: Supplemental Material  Click here for additional data file
Genes (33): CCR10, CCR6, CCR7, CD163, CD22, CD34, CD40, CD40LG, CD5, CD52, CD53, CD58, CD80, CD83, CD86, CEACAM8, CR2, CX3CR1, CXCL10, CXCR3, DPP4, FCGR1A, GYPA, ICAM1, ICAM2, ITGAE, KLRG1, LAMP1, PDCD1LG2, PECAM1, SLAMF1, THBD, TSPAN8
